Paper: PMC7150933
Source: Rummagene, which extracts columns of genes from supplementary tables. Genes are given as human symbols even where the study used another organism, and not in the table's order.

Column: viruses-12-00325.nxml--CVB3_4_hpi
Caption: differentially enriched in proteins associated with the inflammatory response and immune response (Figure 3A). **Table 1**  Top 30 up-regulated differentially expressed genes in CVB3-infected hNPCsGene SymbolOAS2C3OAS1XAF1RTP4CFBCXCL10UBDOASLIFI27IL6MX2IL4I1CCL5TNFSF10CMPK2GJD3MX1TLR2TNFAIP6DHX58HCP5MMP13RSAD2TMEM229BCH25HHLA-FBATF2ISG20CD38
Genes (25): ADIPOQ, ALB, CLEC4A, DCDC1, ELAVL4, FGB, FGL1, GRB7, GRIA3, IRAG2, KCNK15, LST1, NEK10, NOXA1, NOXRED1, NRN1, PDHA2, PDZRN4, PLCG2, PROC, QRICH2, RIMS4, RNF128, SERPINF2, VSX1

Column: viruses-12-00325.nxml--CVB3_48_hpi
Genes (29): APOL6, BATF2, CMPK2, CXCL10, DHX58, HERC5, HLA-F, IFI27, IFIH1, IFIT1, IFIT2, IFNB1, IFNL1, IL4I1, ISG15, ISG20, LGALS9, MX1, MX2, OAS1, OAS2, OASL, PLAAT2, RSAD2, RTP4, TMEM229B, TNFSF10, TNFSF13B, XAF1

Column: viruses-12-00325.nxml--Unnamed_4
Genes (30): APOL3, C3, CCL20, CCL5, CD38, CFB, CMPK2, COXFA4L3, CSF3, CXCL10, CXCL11, DHX58, HLA-F, IFI27, IL4I1, IL6, ISG20, MMP13, MX1, MX2, OAS1, OAS2, OASL, RARRES1, RSAD2, RTP4, TNFAIP6, TNFSF10, UBD, XAF1

Column: viruses-12-00325.nxml--Unnamed_6
Genes (29): BATF2, C3, CCL5, CD38, CFB, CH25H, CMPK2, CXCL10, DHX58, GJD3, HLA-F, IFI27, IL4I1, IL6, ISG20, MMP13, MX1, MX2, OAS1, OAS2, OASL, RSAD2, RTP4, TLR2, TMEM229B, TNFAIP6, TNFSF10, UBD, XAF1
